Paper: PMC2859950
Gene lists read by software from the paper's tables and supplementary files (Rummagene). Names were converted to human gene symbols, whatever the organism studied; row order is not kept.

Column: pone.0010358.s004.xls-Imported_up-c-s_txt-Unnamed_4
Caption: Differential expression of 1,443 genes was observed between cystic and surface epithelial cells (Supplemental **Table S4**)  Genes differentially expressed in ovarian cystic epithelium compared to ovarian surface epithelium. “FC(C)” refers to the fold-change in ovarian cystic epithelium compared to ovarian surface epithelium, followed by the corresponding P-value.(0.32 MB XLS)  Click here for additional data file
Genes (1175): AASDHPPT FAM171A1 ITGB1 YEATS4 MACROH2A1 PIK3CG CRISP2 TIMP1 POLR3F RRAGA RAG2 ACACA SOX3 RGS1 EXOC1 KLF4 POLDIP3 PAIP1 WFDC1 COL11A1 AKAP13 KIZ DFFB MTERF1 NUP205 NFATC1 GPR183 SELENOF RYK ASPN ID3 RABEP2 RBBP6 MECOM SRGAP3 CXCR6 KLHL4 ABCE1 FKBP1A KDR KLHL27 EPCAM DNAJB12 ELOC ZNF573 ATP6V0E2 ZNF506 EXOSC7 CAPN2 LAMC2 SYNRG TOP2A TSC2 BIRC5 TFPI ZNF148 FLG WNT5A ISCU TUBGCP3 IL13RA1 ACSM3 CHD9 RGS2 LDHA KRT19 REPIN1 CSN2 PKIA NDST1 SMAD1 CFLAR VEGFC OPCML RPL36A IRF6 LYPLA2 CPSF6 WDR13 JPT2 KCNN4 MCAM CCNJ RPS27 LTB4R2 BCL3 SPI1 SLC6A20 SLC12A2 CLCN4 SIX3 MYRF ME1 CCL18 ABCB6 PCSK6 MTF2 C7orf25 JUN KCNE4 CTNND1 USP14 B3GALT2 FAM107A GABRE SBSPON TRIM16 NPC1 MED9 ANK2 GAS7 SI HMG20B ATXN3 HOXA10 ZFYVE16 SRSF1 LGALS3BP MYO9B HDHD5 MAGEA2 C4B ASH2L TPPP3 LGALS3 GFPT1 SEPTIN11 HSD3B1 LHX2 PRDM4 EIF1B GCLC SUPT6H LY6E ISCA1 RPA2 CAT DEFA4 METTL5 GDF11 PIK3R1 RBM10 ALAS1 KLK11 BAALC IFT81 MS4A6A HGD TMED10 TNFRSF13B BCL2L13 IFI16 ZNF532 DDX31 MTA2 DNAAF9 ANP32A C14orf132 FTH1 ASTN2 NF1 PHLDA1 RPL36AL MAPT ST6GALNAC2 LEPROT HSDL2 TRIM9 ZBTB1 FANCC BANK1 RAB4B NCOA6 AGPAT5 MFAP3L POLR3B SLC33A1 CD52 EIF2AK1 RPL5 CLEC7A SEC23B SERPINB10 GALNT12 PSMD5 POF1B HRH1 ANO2 H2AC25 HOXD13 NOX1 SLC25A37 TSTD2 SSR1 ANKRD6 SQOR UQCRC1 GULP1 RAB22A CALB1 FXR2 YES1 DDX19A ADCY2 UPK3B SLC31A1 MGAT3 RET GOLGA2 CLN5 PCSK2 LRRN3 HNRNPDL EIF1AX TTC4 TSC22D3 HTN3 BCL7B USP46 PFKFB3 PTEN AGO2 FUT4 CHD5 ARPC2 OVGP1 ACE2 IFT74 CRTAC1 CRYBB1 OGDHL PTP4A1 FKBP15 ANAPC13 NUDT4 PWP1 RNPEP ANK1 BAG5 TMCO6 FBXO38 HPGD SYNCRIP ZNF277 PRPF6 PDGFC IGFBP4 HMGA2 MGP ADIRF BCL11A ST3GAL6 NCR3 RASA4 CUL4A TRPA1 RGPD8 COL1A1 KLF6 CDO1 HMOX2 SHC1 RPS14 TMOD1 LGR5 ZNF394 RASGRP1 LARP4B GALNT10 RREB1 HNRNPD MCM3AP SETX VSX1 CALHM2 PVR DKK3 AMMECR1 FYN NDRG4 KLRC4 PRC1 MAOB HTATIP2 ARHGAP19 HABP4 FUT8 NPM1 MGRN1 IFNA6 OTUB2 DLC1 SPHK2 GAS1 NOX4 BPNT2 MYOF SLC6A2 GIMAP5 PINK1 SUPT20H SCG3 LARS1 DCN TOPORS SPON1 ZC2HC1C TPST2 PNPLA4 ING1 SNAPC1 TENT5A SORL1 ZNF224 MTMR4 SLC7A1 GATA6 GDF3 KLK2 REM1 SETBP1 MCM5 CSPG4 TARDBP WFDC2 UROD MFAP5 NXF2 ADAR SP110 IGF1R NTRK1 FGFR1 VCAM1 OFD1 PRPF40A PLA2G2E SGCB WIPF1 CRYZL1 CD44 SOS1 CDC42BPA GNB5 ERP44 PRRC2A IL17B IGFBP5 TFPI2 ADAM22 MMP15 SIDT1 NLRP2 TSPY1 RARG CREB5 ABCA5 RUNX1 ADAM28 CAMTA1 BID MEF2C HOXB7 RTN3 GEMIN8 GABBR2 MAX TPRKB HMMR HSP90AA1 CRISP3 GSTA3 HSPA1A CPM MXD4 KAT5 PDE8A TCEAL2 TBCD TNP2 ACTN3 MNS1 TGDS BLVRA CHST3 APLP2 GAPDH RETREG2 TCOF1 GRM8 CBLL1 PIP4K2B BCAS3 SRSF2 IKBKG MARK1 ANXA8 KLF10 PPP3CC CST5 ARMCX5 S100A14 MBNL1 FOS AMT EDA SYNPO2 INHBB PLAU PPFIBP2 NCOA3 CDADC1 POFUT2 TNS1 ANXA2 APPL2 CLOCK HTR6 ETHE1 LPP OR1E1 MAP2K7 DNAJB1 COPS3 CCL17 EFCAB14 UTF1 LMNA ABI1 TRADD PDPN ZNF451 DCSTAMP ZMYND8 UST C3 PCGF3 UBE4B DSC3 PTPRR SSPN TEF VEGFA CYP17A1 PHC3 PTPN1 SOX30 ADAP1 INSIG1 ASRGL1 MFHAS1 GABRA6 KIR2DL4 ADAMTS5 KNL1 MAK KPTN LCOR MAPK1 CEP350 SEC31A LRP1 SELPLG SULF1 OAS2 CAMK2B CCNE1 SRSF10 SF3B1 HEG1 KCNMB2 KRAS TBCE SLF2 TLR7 CAMK1D LAMC1 TBCC NASP DDX54 NEXN IGL VDAC1 CELSR1 LAMA4 IFITM2 ZSCAN12 USO1 CPE PAK2 NSD1 MEP1A EHBP1 FER SPG7 GLUL STARD13 BCL2L1 CACNA1I TRIM13 HLF TBXA2R UBE3A MYH9 HTRA1 HMGN1 IPO5 GADD45B SLAMF8 BPNT1 RARRES1 PFN2 ID2 MAPK7 THEMIS2 ZFHX3 ARC B4GALT4 EXT2 NUMB XRCC4 ABCG2 UFL1 PEX7 ERP29 PIEZO1 ZMYM1 RAP2A UBE2E1 MED25 AUTS2 ENO1 LUZP4 IL7R STK24 UBE2B TNFRSF1B GPX3 GCNT1 CREBZF COX16 ADGRG1 PPP2R3C GALNT1 REST ZNF267 GPR63 ZNF556 FAM13A P3H3 DBI NAP1L3 CHRDL1 HOXC10 ARFGEF2 PNMA1 MOXD1 SEPTIN7 RFPL2 UCP3 PPIF TOP3B TUT4 AK2 KAT8 FNTB SLC4A8 BNIP3 RPL17 MZF1 SCNM1 UBOX5 ZNF14 GGA2 SORD MT1G CD24 CPD OSGEP SIN3B MTM1 USP48 IGFBP6 KATNB1 CCL24 GK DCDC2 LCN2 CASP10 BTN1A1 GSE1 LAMB2 PRPF19 TMSB4X MYOZ2 ARFIP2 NAV2 GATM CLDN4 OR2H1 BLOC1S1 MT1H SORT1 PARD6B GRIN2A TOP3A THADA OTUB1 DTX3 TECPR2 SLC15A3 HMGN5 LTB SPA17 SMARCA4 MRPS16 RMI1 ELP4 SPTBN1 PNLIPRP2 PCNP COL21A1 TCF3 SERPINA1 YWHAH LSM4 MYO5C EML2 NPEPPS MAP7 NR4A2 CDC7 GTPBP6 MAPRE3 PAX8 FUT9 FRMPD4 EIF1 CDC14A CUEDC2 PTGDR2 CD81 DLG1 MTMR3 ATP2C1 CHRNB2 EIF4H AP1S2 RPL27 UNC5B MT1X MATK SOCS5 HPS6 MAFK DHCR24 ADD1 BCL11B CYP3A5 DCLK1 HSD17B6 ALDH1A3 TSPYL1 PDE3A ASB1 DLX2 CRHR1 RPS20 PGGT1B SSX2 UBE2I STK26 RAB4A ATP10B PICK1 OCA2 MT1E PSMB10 CRYAB TYK2 CLDND1 RUNX1T1 EFHC2 NCK2 NCR1 GHRHR RNF10 RASSF9 RAPGEF2 CFAP46 BRF1 TNN PYGL RPL27A SIM1 ADARB2 GSTA1 TPM1 RPL21 RDH8 ZNF443 GPLD1 PDGFD TRIO IFITM3 FADS2 OGT MPRIP PSAT1 ICE1 ADCY1 ZSCAN9 KPNB1 IFITM1 SYCP2 CD163 CDC73 MARCHF3 SLC60A2 NIP7 EZR GARRE1 MCCC2 KLHL20 TPSAB1 ALG6 UGT2B28 CRIP1 CFHR4 BMP1 GDPD2 RORB KCTD14 ZBED2 TXNIP PKP4 NRXN3 HIVEP2 TRAPPC12 GTPBP3 AKR1C3 PAK3 STAG3 PLCL1 ASGR2 RACGAP1 CLSTN2 ARL4D NAB1 KIAA0040 NUP160 BNC1 GPC1 RTL8C CEP162 SRPK1 PRKACB ARF3 TBP TRPC6 SEPTIN8 DOCK9 DDX3X GNE CEBPD CELF1 DAB2 SRSF9 E2F5 GNA11 EPS8L2 CLASP2 DLK1 GPAA1 PXMP2 GJA5 TDRD1 TOB1 MEIS2 AKR1C2 ZNF574 CADM4 PLXNC1 RRAS BTG3 TM9SF1 ARCN1 ZFAND5 PYGM CFAP45 RUFY3 IRF8 LUC7L3 PTPN4 TNNT2 LXN UBC YME1L1 GAB1 TMPRSS3 FAIM CH25H S100A13 PTAFR RHCG GRIP2 CASC3 EZH2 IDS SOX9 ANXA11 RBM26 PBK C1QA BHMT RPL12 DPH5 MFAP3 NEDD9 KIF13B ZNF136 TNC ZNF292 IRS1 HSPA1B MPG MEIS1 POLE3 EPHX2 SSR3 EXOC7 ST8SIA2 PKN1 FTCD MT2A SLC35F2 TOR1A POU4F3 DGKD CP DNMBP AP3S1 CCT3 CNN3 FOXJ3 CNTNAP2 HLA-DMB SUV39H2 LRBA WAPL UCP2 PSPC1 NCOA2 CDC40 WAC HMCES DDX52 PDCD6 PAFAH2 PKNOX1 NFIB IER2 MLLT3 SSRP1 TFAM SQSTM1 GLS CRIM1 MUC7 STX1A DOCK1 ARHGEF3 ITGA2B IL6ST TSNAXIP1 BIN1 HS3ST1 CD36 SLITRK5 NUP37 MRPL57 CISD1 TYMS KRT5 IPO7 MYB WDR47 LILRB4 PAX9 TRIM22 CDK7 HES1 KCNQ1 CRCP MC2R SSBP3 CCR7 LRIG1 RAI2 GNLY SORBS1 SPTSSA EFEMP1 CCT6B MPPE1 TKT ABHD11 AP5Z1 DCHS1 EXOG C2CD2 SF3B3 ALG13 SMS RHOG LANCL2 ACVR2B SOX2 DNAH7 AP1G1 PRPS1 CLINT1 RRS1 ASPM SNCA LOXL1 HSD17B3 GNAS PDLIM4 MMP7 BMX ZMYM4 MR1 CYP1A2 CYLD HPN RAP2B DEPTOR SCGB1D2 RNF130 MCL1 ASAP2 SIGMAR1 ACVR1B UNC93A DUS4L AQP3 TRA FARSA SNX11 MAPK9 STX5 RAD17 PRSS22 ESR1 HOXD11 ALDH3B2 LILRB2 APBB1 SEMA3B TRIOBP IGF2R VIPR2 BOP1 PLAA DHX30 CCPG1 ETS2 IPO9 SEC24A HFE EDA2R NBPF14 MYL10 PC NPAS3 RMC1 RAB11FIP4 SEMA3C TPTE C1R ADGRG2 PDHA2 DLX6 TPP2 EIF4EBP2 POSTN RPGR AMELX PALM2AKAP2 AKAP8 MBD1 ANKHD1 AKR1C1 CLIC4 RIBC2 RB1CC1 CCND2 PCNT ERBB4 DENND4B TTLL2 NKTR CDC14B LYPD1 CASKIN2 BASP1 RCAN3 RCL1 ARHGAP22 OLFML2B HNRNPA1 ORAI2 VCX3A PPP1CB PTGER3 PPM1A PIEZO2 NUCB1 MINDY3 MFN2 POLD3 ATP5MC2 CREBBP PELI2 C7 TMEM259 RIOK3 MAP2K1 ZNF84 RNF6 BAX CACNA1H EHF APOE MYEF2 FXYD2 DAPK1 PMVK POU5F1 UBAP1 CLCN3 KCNMA1 ARHGEF9 MLF1 PDLIM7 PXDN MUC3B ZNF354A LMTK1 TBX2 TLN1 PHC1 FARP1 HIF1AN SLC25A32 INSL3 LY86 PAM MED24 SIRPA PRKX DOK1 SETD2 ZFP36L1 DXO ZMYM2 ANK3 REEP1 ADAM23 GAD1 NCALD CLDN15 MPST CA1 MSRA PKD2L1 ARHGAP12 IPO4 SRSF8 CIB2 GPR37 KHK CDS1 TTLL5 WDR45B SEC62 RPLP0 APPBP2 ZFTRAF1 PILRB BCO1 DSP CYB5A KRT8 LRRFIP1 IFIT5 WIZ NUP210 FRMD4B DDAH1 CRLF3 ART1 DESI2 NR4A1 CDC42 ANKRA2 SERPING1 FOLR1 XDH DGCR8 GUK1 HADH ST8SIA1 SLC25A13 MCM3 FNDC3A PDSS2 ARHGAP8 BMI1 TLE4 PRB1 DOK5 ZNF227 SIRT1 ZC3H4 PCDHA9 RGS11 B3GNT6 ARK2N SGPL1 CSNK2A2 BCKDHB RPF1 LUM UBB CELSR2 URB1 HMGA1 BAZ2A MTUS1 APOC1 PAPSS2 KTN1 MED14 PUM1 GABRB1 TFDP2 APOBEC3G BUB3 CD151 VPS13B APOOL PARP11 BPGM PEA15 RNF34 EEF1B2 PRPSAP1 GRSF1 TXN2 DNAJC6 LRRC8B RARS1 SYK MIER2 SCN2B MBOAT2 MCMBP BICD1 VCP KCNJ8 OXTR ZNF350 SULT1C2

Column: pone.0010358.s006.xls-Imported_up-st-c_txt-Unnamed_6
Caption: surface epithelium and cancer compared to cystic epithelium (88 up-regulated and 188 down-regulated; Supplemental **Table S6**)  Genes differentially expressed in ovarian surface epithelium and ovarian cancer compared to ovarian cystic epithleium. “FC(S)” refers to the fold-change in ovarian surface epithelium compared to ovarian cystic epithelium, followed by the corresponding P-value. “FC(T)” refers to the fold-change in ovarian cancer compared to ovarian cystic epithelium,(0.08 MB XLS)  Click here for additional data file
Genes (232): PIK3CG SI BNIP3 LARS1 SOCS5 KLHL4 MR1 PRKACB GPLD1 ALDH1A3 FAM13A ABCA5 IRS1 CRIP1 NFATC1 TUBGCP3 ZNF394 ST8SIA1 MAK LRRFIP1 RPLP0 LMNA FUT9 BHMT UBE2B ADCY1 RASGRP1 RPL27A TFAM REST MFN2 SEPTIN8 OGT LILRB2 SIN3B CLINT1 PAPSS2 SRSF8 SORD APOOL NCR1 DDAH1 CASC3 KCNMB2 MBOAT2 GUK1 GSTA1 RPL36AL GSTA3 SRSF10 FNDC3A MYB SSR3 EIF1AX AUTS2 TBXA2R PTGER3 SHC1 NAB1 ZSCAN9 MFAP3L VIPR2 ADAM23 SOX3 EDA2R SEMA3B POSTN LUC7L3 MTF2 IKBKG MTMR4 LGALS3 BPGM TNC DOCK1 ZNF292 RPS14 ACTN3 MAGEA2 AKR1C2 SEC24A RASSF9 HNRNPD IFNA6 INSL3 PCSK6 CLN5 HABP4 MARCHF3 MIER2 SETX CCL18 AGPAT5 MPRIP RAB22A DNAJC6 BANK1 NCALD EML2 KRT8 RPL17 GLS RASA4 GLUL PWP1 WDR45B NCR3 FUT4 CD52 HSD3B1 DHX30 ADAR IFT74 IRF8 KLRC4 CRYZL1 SETBP1 SIM1 SMS USO1 HMOX2 SQOR IFITM1 NLRP2 GPAA1 NPM1 PGGT1B TRA TPRKB CDC40 VEGFC PLAU NFIB DLK1 MYOF SEC62 CEP350 LGALS3BP GK NXF2 CREB5 PLCL1 ANKRA2 KRT19 IL13RA1 MC2R BLVRA IFIT5 NBPF14 TPP2 GAD1 NSD1 IFITM3 ANXA2 RPL36A GNE ICE1 ALDH3B2 TMOD1 EDA KPTN OCA2 ARMCX5 RPL5 TRIM13 NOX1 CADM4 HMGN5 MMP15 ATP10B HMCES MARK1 RBM26 OTUB2 ZSCAN12 DCSTAMP VPS13B BAALC VSX1 PAX9 KATNB1 KCNQ1 CLDND1 DNAJB1 RAD17 GCLC TCOF1 PNPLA4 HTATIP2 GCNT1 SLC6A2 UFL1 SEPTIN11 MUC7 NUCB1 CRYBB1 HIVEP2 AK2 PTP4A1 GEMIN8 MEF2C CSPG4 ABCE1 MCAM HSD17B6 ZNF277 CDC42 UBB ZMYM2 LY6E LRRN3 SRSF1 KRT5 CEP162 EHBP1 PRDM4 TRPC6 GPR37 RPL12 SOX2 AP5Z1 SF3B1 UST SLITRK5 STX1A CSNK2A2 EEF1B2 MZF1 HNRNPDL NEXN DNAH7 MAP7

Column: pone.0010358.s005.xls-Imported_up-ct-s_txt-Unnamed_6
Caption: cystic epithelium and cancer compared to surface epithelium (418 up-regulated and 239 down-regulated; Supplemental **Table S5**)  Genes differentially expressed in ovarian cystic epithelium and ovarian cancer compared to ovarian surface epithelium. “FC(C)” refers to the fold-change in ovarian cyst compared to ovarian surface epithelium, followed by the corresponding P-value; “FC(T)” refers to the fold-change in ovarian cancer compared to ovarian surface epithelium, followed by the corresponding P-value.(0.17 MB XLS)  Click here for additional data file
Genes (536): PYGM ANK3 SIGMAR1 ALG6 ST3GAL6 BUB3 FOLR1 MCMBP RPA2 WDR13 SP110 SRPK1 SPTBN1 TUT4 EIF1B FKBP15 KRAS ZNF354A AKAP8 CXCR6 TBCC CCND2 TYMS ANXA8 CPD SSRP1 PPIF SYNPO2 ADGRG1 PYGL LAMC2 PPP1CB ST6GALNAC2 OTUB1 RGS2 TM9SF1 MTF2 ADARB2 DHCR24 SETD2 EPS8L2 PTPN1 REPIN1 MTUS1 MTMR3 TFDP2 CISD1 PSPC1 ZNF350 MAP7 DGCR8 ANAPC13 UNC93A FRMD4B MCCC2 HDHD5 SORL1 NASP MED9 FBXO38 MAP2K1 DEFA4 HS3ST1 RBM10 B3GALT2 KCTD14 SMS CELF1 HTATIP2 SORD ARHGAP8 THADA AKAP13 ASB1 ANKRA2 B3GNT6 TOP2A YWHAH RAB11FIP4 ARF3 DBI BTN1A1 FAM171A1 IFITM2 CFLAR LRRC8B SELENOF IGFBP6 MFAP5 PCNT LXN MAPK9 TSPYL1 CDC14B MRPS16 TMCO6 ERBB4 AUTS2 UBE2E1 MAPT IRF6 RIBC2 CLIC4 C1R ZFTRAF1 HSPA1B LARP4B PDGFD BCAS3 ALDH1A3 INSIG1 CDS1 SEMA3C GAS7 PAIP1 IER2 CEBPD EIF4EBP2 UGT2B28 SEPTIN7 GALNT1 USP14 PKNOX1 CYP1A2 TTLL5 WNT5A PMVK ME1 CALB1 ASPM CLDN4 NPEPPS HPS6 TOB1 ZNF443 FKBP1A AGO2 HMGA2 CIB2 HIVEP2 AQP3 CASKIN2 GSE1 LEPROT ITGB1 MFHAS1 KDR ARHGAP19 TARDBP ASTN2 TBCD CDC42BPA SORT1 MAX IL6ST BAZ2A CLDN15 SSR1 FOXJ3 ANP32A GHRHR RMI1 BAX PRPF40A MED24 ZNF574 HSP90AA1 LPP EIF2AK1 SPON1 PHC3 CD24 LCN2 ZNF277 PHLDA1 S100A13 RARS1 SLC6A20 OGDHL GNAS TRPA1 MSRA GARRE1 MCM5 ACVR2B TCEAL2 NPAS3 ZBTB1 MEIS2 PRC1 CRYZL1 PRPF19 MGRN1 SNAPC1 DENND4B PDLIM7 ISCA1 SPHK2 BTG3 CCT3 PNPLA4 ZBED2 CREBBP TSC22D3 MEIS1 CELSR1 METTL5 GABRB1 MCM3 ABI1 SELPLG TCF3 POF1B OGT CDK7 NAP1L3 TECPR2 NCK2 GNB5 DUS4L GTPBP6 RARRES1 SEC31A IPO9 C3 DDX52 NPM1 MAOB PRPS1 BCL2L1 C4B BPNT1 AMELX SOX9 MECOM CBLL1 REEP1 TPST2 S100A14 PLA2G2E MACROH2A1 COPS3 TRIOBP RBBP6 SRGAP2 B4GALT4 UNC5B AKR1C2 CD44 PPP3CC OR1E1 MMP7 THEMIS2 PINK1 RPS27 YME1L1 PTGER3 RAP2B SPA17 CNN3 ING1 BCKDHB DOK5 WAPL EZR RPL21 SLC31A1 RMC1 NFIB TPM1 ABCG2 STK26 GDF3 IDS SCNM1 GADD45B ARPC2 ZMYM1 MAPK1 HEG1 IGFBP5 GABRA6 MGAT3 NRXN3 DOK1 BIN1 RPS20 LUZP4 LRBA GFPT1 ZMYND8 HTRA1 INHBB MTMR4 CHD5 BICD1 LAMB2 SGCB LANCL2 ISCU TYK2 DEPTOR RRS1 PNMA1 APLP2 UBE2B GGA2 XDH SCG3 IGF1R HMGN1 SLC35F2 PAFAH2 UPK3B PDCD6 DFFB IL17B UBE2I HADH ZNF267 HMG20B TOR1A GAS1 CCL24 SYK MAK RUNX1T1 KCNN4 EZH2 GRIN2A CHRDL1 EFEMP1 KLF10 AMT SLF2 ZMYM4 KLF4 ATP2C1 IPO4 MED14 SLC33A1 PPFIBP2 RPGR SOS1 ATXN3 ART1 SBSPON ID2 PUM1 ATP6V0E2 DAPK1 VIPR2 TTC4 TIMP1 MYO5C TRIM13 BIRC5 UCP2 RDH8 RETREG2 MNS1 ALAS1 PKP4 C14orf132 MED25 TNFRSF1B CPE NCOA3 VDAC1 CD151 IL13RA1 WAC FER CLASP2 FARP1 PEX7 MAPRE3 KCNMA1 CP ID3 FOS ASRGL1 RHOG IFI16 HLF GATA6 RAG2 GAPDH KLRC4 SIX3 AKR1C3 CRIM1 BNC1 CEP350 NAV2 CELSR2 SEC23B SMARCA4 TXNIP ANK2 SNCA SLC25A13 IFT81 RPL36AL CFHR4 C7 KLK2 HPN USP31 ZNF148 MTERF1 ADAM28 PRKX TPP2 PXMP2 DCN IFT74 IGFBP4 DNAJC6 URB1 NR4A1 MYO9B NCOA6 LCOR AMMECR1 WFDC2 CPSF6 PTGDR2 ANXA11 GOLGA2 MLF1 DSP ARHGEF3 PALM2AKAP2 BMP1 LAMC1 HLA-DMB RPL27 PSMB10 DLEU7 ARK2N BLOC1S1 DAB2 ABHD11 SGPL1 C2CD2 FAM107A TLE4 HFE PLAA TMPRSS3 PRPF6 RACGAP1 EIF1 PTPN4 MAFK UBAP1 NIP7 PDGFC NUMB HIF1AN POLR3F BID ARC CRHR1 RGS11 MEP1A ENO1 ZNF136 PELI2 NR4A2 ESR1 UQCRC1 LRIG1 TNFRSF13B RNPEP SLC7A1 DDX31 PKN1 SLC60A2 FUT8 ARFGEF2 VCP CUEDC2 FYN AK2 PBK GATM GTPBP3 SCGB1D2 EPCAM GRSF1 MYB PTEN BCL7B NUP37 BMI1 SERPING1 AP1G1 USP46 EFCAB14 TTLL2 DSC3 SQSTM1 LMTK1 YEATS4 UBC ZNF573 PAK2 TSTD2 MYOZ2 NUP205 CRLF3 EHF SYNRG KCNJ8 GRIP2 PTP4A1 KPNB1 GPR183 NKTR TRAPPC12 BCL2L13 BANK1 GALNT12 RPF1 DLG1 ETS2 ANK1 DDX54 VEGFA CCNE1 PEA15 DKK3 LSM4 BCL11A
